Paper: PMC4297507
Source: Rummagene, which extracts columns of genes from supplementary tables. Genes are given as human symbols even where the study used another organism, and not in the table's order.

Column: v1.xml-Table_1-Gene
Genes (10): TTK, FN3KRP, ADCK2, CSNK1A1, RPS6KA2, STK35, HASPIN, PLK1, PRKCB, NRBP1
